Source: Rummagene, which extracts columns of genes from supplementary tables. Genes are given as human symbols even where the study used another organism, and not in the table's order.

Genes (11): CBS, CLU, FTH1, GET3, GSTM1, GSTM3, HNRNPR, MAT2A, PPP1CB, PPT1, SEL1L
Column: v1.xml-Table_1-Unnamed_1

Paper: PMC4482334
